Paper: PMC9148015
Source: Rummagene, which extracts columns of genes from supplementary tables. Genes are given as human symbols even where the study used another organism, and not in the table's order.

Column: ijms-23-05802.nxml--Unnamed_0
Caption: Molecular membrane markers were evaluated through flow cytometry using the antibodies shown in **Table 4**  Antibodies used for flow cytometryCD90CD29CD73CD45CD34HLADROV6CD11bCD105CD44
Genes (6): CD34, CD44, ITGB1, NT5E, PTPRC, THY1
